Paper: PMC11211249
Source: Rummagene, which extracts columns of genes from supplementary tables. Genes are given as human symbols even where the study used another organism, and not in the table's order.

Column: Table_1.xlsx-Sheet1-Unnamed_1
Genes (76): HTATIP2, C3, SPP1, RABGGTA, RAB31, IL1A, VGF, RAB5B, NAP1L4, HGF, RAC1, FN1, STAT1, IL1B, ITGA2, COL1A2, CDC25B, TERT, NDN, PLAUR, ITPKA, IGF1R, EGFR, PIGF, ANGPTL4, TUBGCP2, CXCL2, SERPINE1, CDKN2B, CCL2, CXCR2, ICAM3, MMP2, THBS1, F3, CLTB, OPTN, SCAMP4, IGFBP3, CXCL10, CCL13, HPS5, E2F4, AREG, S100A11, ETS2, MMP9, TNFRSF10C, EIF2B1, IGFBP2, ICAM1, EDN1, MMP14, PLAU, BMP2, CSF1, MYC, CD44, CDKN2D, EREG, NOLC1, CCN4, WNT16, TNFAIP3, MAPK14, TFAP2A, LCP1, IQGAP2, TNFAIP2, SERPINE2, SERPINB2, PEA15, CXCL3, CCNB1, CITED2, IL7
